Paper: PMC4745769
Source: Rummagene, which extracts columns of genes from supplementary tables. Genes are given as human symbols even where the study used another organism, and not in the table's order.

Column: oncotarget-06-29877-s002.xlsx-Sheet1-Supplementary_Table_S1_fold_change_of_gene_expression_between_exosome-stimulated_DCs_exo-iDC_and_untreated_DCs_iDC
Caption: negatively expressed in exo-iDC with an absolute change greater than four-fold compared to iDC (**Supplementary Table S1**)
Genes (337): MS4A14, MPP4, RAD51AP2, YME1L1, FBXO9, GBP7, CEP83, ZC3H10, KLRC2, NRBF2, SLC22A13, ADAMTS1, CENPH, ZNF791, TMPRSS11E, CTNND1, KLHL14, TTF1, HOXA6, DHX37, BEND2, XRCC4, ICA1L, GAGE8, SON, ARF6, FAN1, DMD, NRP2, ADAMTS18, HRNR, LNX1, FSTL1, SPANXN5, MACF1, SEPSECS, ANTXRL, WWP1, SLC45A2, IRF6, NPAS2, PKN1, ARK2C, DLC1, GOLGA8A, TXNRD1, DLGAP1, ORC5, GALE, SUSD3, ADAM12, RIN2, APOC1, SCYL1, DOCK7, GCM2, ZC3H7A, SLC4A1, ANXA8L1, SCN9A, IFNLR1, ELAVL2, NCBP2, ANK2, PCDHA10, LRRC34, DEFB110, C2CD2, ACKR3, METTL18, CSNK1A1, EFNA1, SNURF, TSLIG1, TRIM49, DYRK3, SCAI, ATPSCKMT, SLC25A15, POP4, PNN, C2CD4B, DPH5, HHIP, SMCO3, SH3BP2, TCF20, CACNA1G, SYNJ2BP-COX16, ZNF235, ZNF107, CYS1, ZNF487, FRMD4B, HEPH, EXOSC2, RAD50, CCDC126, SIAH2, KLHL13, AMY1A, POLB, PSMC6, C3orf80, FGFR1, TP63, UBE2Q2, MAGEC3, MTCL2, NXNL2, MRPL21, TAFA2, CCDC50, MAGT1, PQBP1, C18orf32, KRABD1, AEN, PARPBP, CLDN16, TTN, F9, FGF23, TMEM242, SLC12A2, SMARCAD1, DHX57, FSHB, PDLIM5, MAPK8IP2, RNF130, RABGGTA, EPHB6, PPM1E, KCNJ16, CCDC142, MS4A4A, LBH, LRRC45, MAPK14, HOOK1, ZNF518A, CNTNAP5, MAGEA3, UNK, C1orf167, TFEC, AGL, CC2D2A, GAGE1, VWA8, PXDNL, LAMA4, LOC391322, AGMAT, OLIG1, MANEAL, PPP2R2B, ZNF214, PIGH, SAP30L, MEOX2, ATP6V1H, LIMCH1, POU4F1, FRMD3, NUF2, FOXP2, PSAT1, TET1, MAPK8, ZNF440, WNK1, GOLGA6C, ARHGEF38, GAR1, RHD, PTBP2, SDK1, NDUFAF5, GBA3, ZMYND11, ZNF165, DRC8, NIPSNAP3A, NDUFA6, RAB11FIP2, CFAP47, DIS3L2, POTEA, MFSD8, NDUFC2-KCTD14, MEGF6, ZNF256, WNT9B, AQP10, ELMOD2, PNPLA7, ZC3H11D, CYP7A1, SLAIN1, NEDD1, PPP4R4, PARP10, AHCTF1, CDC42EP3, GALNTL5, YES1, MAPDA, YIPF6, SP9, ZNF772, TRIM2, DISC1, PIN4, MYL5, MZF1, DEFB107A, MEST, HYLS1, KIF11, MAGEA11, CPNE7, CHD6, GAGE12D, OGFOD3, CTXN3, ADAM10, TAS2R31, PPP1R12B, MYT1L, SLAMF1, AMY2A, RBPMS2, ATRX, SLTM, STK38L, SLC12A1, AFDN, DNAH14, FLT1, PF4, TM2D1, FAM161A, COPS9, RGS5, BMF, TDRD6, CA10, DHX29, PTPN2, OR1J1, ARHGAP11A, GFI1B, NEIL3, PPP1CB, OLFM4, GPS1, PRSS37, SPATA1, SMIM2, TSPY10, ABCD2, SMPDL3B, QRFPR, HAL, PHTF2, LOX, TRIP6, FBXO17, DYNC1LI1, MORN5, ZNF92, GPRIN2, ARHGAP42, TMEM38B, CENPVL2, PRG4, CRYBG2, EMC6, AKR7A3, ZNF521, ST6GAL1, BCAP29, ABHD15, POMT1, IFITM10, IL22, CAPRIN2, RAB9B, DAZAP2, ANGEL2, STK35, LAMTOR3, PCDHB2, TOMM20L, OR4K15, KRT40, PDE10A, CPB2, TCEAL4, RAD51C, SBNO1, ZNF32, OLA1, PCDH7, ARMCX4, CNGA1, PCDHB8, VIT, TARDBP, POTEC, KCNIP4, FAM53B, PRKCA, NOP16, PGAM2, GTF2H2C_2, SERPINA7, COMMD3-BMI1, MYO18A, SCAMP1, TRIM15, TNKS2, FCAR, MAS1L, MAP9, SMIM8, GRIK2, CNTN4, CDK4, GBP1, LIMK2, DOK5, ZSCAN18, TMUB2, CFAP58

Column: oncotarget-06-29877-s002.xlsx-Sheet1-Unnamed_2
Caption: negatively expressed in exo-iDC with an absolute change greater than four-fold compared to iDC (**Supplementary Table S1**)
Genes (119): S1PR1, ANKRD30A, CT47A12, TRIM23, ZNF729, EWSR1, CC2D2A, NLGN4Y, PRDM11, STAP2, ADPRS, BCLAF3, DMRTC1, RPRD2, BBS7, ARHGAP11A, EXOC1, HRK, RPGRIP1L, MICAL3, DST, JHY, RFXAP, HSPB9, CCR2, CAMK2D, XAGE2, ZNG1B, KANK1, TMEM64, DNAJB4, MEFV, GIPR, LONP1, SLC35G2, BOLA1, BTBD17, NOX1, TRMT11, KCNG3, PIWIL2, OCM, DYNC2LI1, RPAP3, SLC8A3, LOC100653133, NT5C3A, VASP, PTGER4, CCDC83, SEC24B, MGST1, CXCL11, DUSP1, PCDHA1, IFT81, MESP2, BTF3L4, ZNF555, KCNG1, CREM, MBD2, SDK1, FANCF, DKK1, FCGR2B, HACD4, EIF2AK3, TRAT1, SLITRK5, RNF149, EPB41L5, EID2B, AASDH, TFAP2A, PRDX2, SANBR, PLEKHG5, ZNF391, OPRM1, SETD3, ENDOU, DNAH12, SMYD3, KLF4, METTL5, FGF10, OR52L1, SCHIP1, MINDY1, NFAT5, GIPC2, DCN, RP9, CHMP7, TUSC3, PDK1, AS3MT, C18orf32, EFNA1, AHCTF1, NUDCD1, FXYD4, PLAAT3, DBR1, GPD2, FAM187B, NRCAM, MOSPD1, SMIM29, MID1, GAS2L2, COPS2, LDHAL6B, ANKRD29, ETV1, NUFIP2, CFH, STON1-GTF2A1L
